Paper: PMC8833313
Gene lists read by software from the paper's tables and supplementary files (Rummagene). Names were converted to human gene symbols, whatever the organism studied; row order is not kept.

Column: Table_2.xlsx-Sheet1-hsa_circ_0000511; Table_2.xlsx-Sheet1-hsa_circ_0000512
Caption: RBPs with p < 0.05, accompanied by high probability values ( Figure 9A ; **Supplementary Table S2**)  The protein binding with eight circular RNAs (circRNAs) from the RBPmap tool  Click here for additional data file
Genes (39): EIF4G2, RBM22, SRSF2, HNRNPLL, RBM4, CNOT4, HNRNPA2B1, FXR2, TAF15, HNRNPL, HNRNPH1, SAMD4A, RBM24, ESRP2, PCBP4, RBM23, ESRP1, RBM8A, RBFOX1, SRSF9, SRSF5, CELF6, HNRNPA1, ILF2, RBM4B, EWSR1, HNRNPH2, LIN28A, PCBP2, ZC3H10, FUS, FMR1, RBM25, ENOX1, PPRC1, HNRNPA1L2, PCBP1, HNRNPF, SRSF1

Column: Table_2.xlsx-Sheet1-hsa_circ_0000514
Genes (38): PCBP1, CNOT4, LIN28A, RBM24, RBFOX1, ESRP2, RBM23, PCBP4, FXR2, ZC3H10, RBM25, HNRNPL, HNRNPA1, HNRNPF, SRSF1, HNRNPA1L2, SRSF9, SRSF5, ESRP1, RBM4, ENOX1, HNRNPA2B1, EWSR1, PPRC1, RBM4B, FUS, ILF2, EIF4G2, RBM8A, HNRNPH1, SAMD4A, FMR1, HNRNPLL, SRSF2, RBM22, PCBP2, HNRNPH2, TAF15

Column: Table_2.xlsx-Sheet1-hsa_circ_0000515
Genes (43): HNRNPLL, HNRNPH1, RBM4, HNRNPL, SRSF2, EIF4G2, RBM24, HNRNPH2, RBM22, PPRC1, ESRP1, PCBP1, RBFOX1, NUP42, HNRNPA2B1, SAMD4A, RBM25, FMR1, RBM45, RBM38, FXR2, HNRNPK, ENOX1, RBM4B, TAF15, SRSF5, ESRP2, RBM23, RBM8A, ZC3H10, PCBP3, HNRNPA1L2, ILF2, CNOT4, SRSF9, HNRNPA1, EWSR1, FUS, PCBP4, HNRNPF, LIN28A, PCBP2, RBM6

Column: Table_2.xlsx-Sheet1-hsa_circ_0000517
Genes (34): EIF4G2, HNRNPH1, SRSF2, PCBP1, LIN28A, RBM24, HNRNPA2B1, FXR2, EWSR1, ZC3H10, RBM45, RBM22, NUP42, RBM6, ESRP2, HNRNPF, HNRNPA1, HNRNPH2, ESRP1, RBM23, CNOT4, FUS, PCBP3, RBM8A, HNRNPA1L2, RBM4B, PPRC1, TAF15, FMR1, PCBP2, SRSF11, RBM4, PCBP4, RBM25

Column: Table_2.xlsx-Sheet1-hsa_circ_0000518
Genes (38): PCBP4, TAF15, RBM45, PCBP1, RBM24, SRSF11, LIN28A, ZC3H10, RBM22, FXR2, HNRNPA1, RBM4B, SRSF2, HNRNPA2B1, ESRP2, ESRP1, SFPQ, NUP42, FUS, HNRNPF, HNRNPH2, RBM38, ILF2, RBM6, HNRNPH1, FMR1, RBM4, EWSR1, PCBP3, HNRNPK, PPRC1, HNRNPA1L2, RBM8A, PCBP2, TARDBP, EIF4G2, RBM25, CNOT4

Column: Table_2.xlsx-Sheet1-hsa_circ_0000519
Genes (29): PCBP2, PCBP3, TAF15, ZC3H10, HNRNPK, FXR2, PCBP4, SRSF11, TARDBP, HNRNPH2, RBM24, NUP42, RBM6, HNRNPA1L2, HNRNPA1, HNRNPA2B1, SRSF2, FUS, RBM45, RBM25, ESRP1, HNRNPH1, LIN28A, EWSR1, FMR1, HNRNPF, ESRP2, RBM4B, PCBP1

Column: Table_2.xlsx-Sheet1-hsa_circ_0000520
Genes (34): SRSF2, SRSF11, RBM24, HNRNPF, PCBP3, FMR1, HNRNPA1L2, PCBP1, ILF2, EWSR1, HNRNPA2B1, RBM4B, PCBP4, HNRNPH2, HNRNPH1, RBM45, PCBP2, TARDBP, NUP42, SFPQ, SRSF9, FXR2, FUS, RBM6, LIN28A, TAF15, HNRNPK, ESRP1, RBM38, HNRNPA1, RBM25, ZC3H10, ESRP2, MBNL1
